Paper: PMC7877834
Gene lists read by software from the paper's tables and supplementary files (Rummagene). Names were converted to human gene symbols, whatever the organism studied; row order is not kept.

Column: CTS-14-231-s001.docx-2-Gene
Caption: labeling a carbon in the cyclopentane ring of KD101 ((‐) alpha‐cedrene) with 14C (Figure **S1**)  FigureS1‐S2‐TableS1‐S2  Click here for additional data file
Genes (6): SLCO3A1, UGT2B7, UGT1A3, UGT1A1, ALDH2, ABCG1
